Paper: PMC5928624
Gene lists read by software from the paper's tables and supplementary files (Rummagene). Names were converted to human gene symbols, whatever the organism studied; row order is not kept.

Column: mmr-17-05-6345.nxml--Gene
Caption: Using the Cox-PH model, 10 optimal prognosis-associated genes were identified (**Table IV**)  Optimal prognosis-associated genes (n=10) identified by the Cox-PH modelCATSPERBCDC42EP5CTHRC1DHRS11EGR2INHBBRAB11FIP4RBPMS2STAMBPL1UBE2E2
Genes (10): CATSPERB CDC42EP5 CTHRC1 DHRS11 EGR2 INHBB RAB11FIP4 RBPMS2 STAMBPL1 UBE2E2
